Paper: PMC10098413
Source: Rummagene, which extracts columns of genes from supplementary tables. Genes are given as human symbols even where the study used another organism, and not in the table's order.

Column: AV2023-2995443.nxml--Protein
Caption: and 5′UTRs of the SARS-CoV-2 virus could interact with the vast array of RBPs (**Table 3**)  CatRAPID profiling suggests that various RBPs interact with UTRs. 5′UTR catRAPID profile: list of RBPs interacting with SARS-CoV-2 5′UTRsRN5ADDX43ALKB8DDX1SRP72NUCLDDX51RED1FMR1PUS7LK0020PTCD3TRM1LDDX18PUS7FXR2DDX3XTRI32NUFP2PAPOG
Genes (14): DDX51, DDX3X, ADARB1, FMR1, FXR2, PTCD3, PUS7, SRP72, DDX1, DDX43, DDX18, NUFIP2, TRMT1L, PUS7L
